Gene lists read by software from the paper's tables and supplementary files (Rummagene). Names were converted to human gene symbols, whatever the organism studied; row order is not kept.

Genes (7): C3, C7, C6, C5, C9, C12orf57, C4A
Column: 41467_2022_Article_29319.nxml--Unnamed_1
Caption: The oxidative KR of tetrahydroquinoline (THQ) based organic azide rac-**1**  Reaction condition optimizationaCatalystC1 or C2C3C4C5C6C7C8C9C10C11C12

Paper: PMC8956603
